Paper: PMC12731331
Source: Rummagene, which extracts columns of genes from supplementary tables. Genes are given as human symbols even where the study used another organism, and not in the table's order.

Column: cancers-17-04024.nxml-Table_1-Target_Genes
Genes (6): IL6, ITGB1, MMP1, MMP13, MMP3, PTEN
